Source: Rummagene, which extracts columns of genes from supplementary tables. Genes are given as human symbols even where the study used another organism, and not in the table's order.

Genes (105): APEX1, APLF, AR, ATM, ATR, BABAM2, BACH1, BAP1, BARD1, BLM, CCAR2, CDC27, CDH1, CDKN1A, CDKN2A, CHEK1, CHEK2, CHGB, DCLRE1C, DGKZ, DLG1, EIF4G1, EP300, ERCC2, ERCC6, ESR1, EXO1, EYA3, FANCA, FANCB, FANCC, FANCD2, FANCE, FANCF, FANCG, FANCI, FANCL, FANCM, FEN1, FLNA, FOXO1, FOXO3, FOXO4, IRS2, LIG4, MAGI3, MAST1, MAST2, MCM4, MCM7, MCPH1, MDC1, MLH1, MLH3, MRE11, MSH2, MSH3, MSH6, MUS81, MYC, NAT1, NBN, NELFB, NTHL1, NUMA1, PALB2, PHLPP2, PIK3R1, PMS1, PMS2, POLH, POLK, POLQ, PPM1D, PRKAA2, PTEN, RAD50, RAD51C, RAD54L, RAD9B, RECQL4, RECQL5, REV3L, RINT1, RNF168, RPA1, RTEL1, SETX, STK11, TELO2, TGFB1, TIMELESS, TOP3A, TP53, TP53BP1, TP63, TSC2, TTI1, TTI2, USP8, WDR48, WRN, XRCC1, XRCC2, XRCC3
Column: 13058_2021_Article_1456.nxml--Gene
Caption: germline deleterious or likely deleterious variants (with minor allele frequency >0.5% in controls) in **1**  Association of rare coding variants with breast cancer, for the 113 DNA repair genes sequenced in the GENESIS population [20]Control carriersBABAM1/MERIT40BACH1BRCC3/BRCC36BRECDH1CDKN1ACOBRA1DLG1ESR1EXO1FAM175A/ABRAXASFANCAFANCD2FANCFFANCGFANCIIRS2KIAA1967LIG4MLH3MUS81MYCNAT1PMS2POLHPOLQPRKAA2RAD51D/RAD51L3RAD54LRTEL1TIMELESSTP53BP1TP63TTI2WDR48XRCC1APEX1ARATRBAP1BLMCDC27CDKN2AEIF4G1EP300ERCC6FANCBFANCCFANCEFANCLFLNAMAGI3MAST2MCM4MCPH1MDC1MSH2MSH6NBNPHLPP2POLKRAD51B/REC2/RAD51L1RECQL4RINT1SETXTELO2XRCC2APLFATMBARD1BRIP1/FANCJCHEK1CHEK2CHGBDCLRE1CDGKZERCC2EYA3FANCMFEN1FOXO1FOXO3FOXO4MAST1MCM7MLH1MRE11AMSH3NTHL1NUMA1PALB2PIK3R1PMS1PPM1DPTENRAD50RAD51CRAD9BRECQL5REV3LRNF168RPA1SLX4/FANCPSTK11TGFB1TOP3ATP53TSC2TTI1UIMC1/RAP80USP8WRNXRCC3

Paper: PMC8336294
